Paper: PMC11667692
Gene lists read by software from the paper's tables and supplementary files (Rummagene). Names were converted to human gene symbols, whatever the organism studied; row order is not kept.

Column: mmc1.docx-0-Gene_name1
Genes (13): GAPDH SIRT3 MT-CYB TFB1M TFB2M SIRT5 SIRT1 B2M TOP1MT MT-ND1 MT-ATP6 TFAM NRF1
